Paper: PMC11852889
Gene lists read by software from the paper's tables and supplementary files (Rummagene). Names were converted to human gene symbols, whatever the organism studied; row order is not kept.

Column: cancers-17-00575.nxml-Table_1-CLOCK_Genes
Genes (22): NFIL3, CRY2, CLOCK, FBXW7, NPAS2, CRY1, BHLHE40, USP2, BTRC, FBXL15, NR1D2, RORC, RORA, KCNMA1, PER3, TIMELESS, PER1, PER2, RORB, FBXL3, DBP, CSNK1D

Column: cancers-17-00575.nxml-Table_2-Survival-Related_CLOCK_Genes
Genes (21): USP2, NFIL3, BTRC, BHLHE40, CLOCK, CRY1, NPAS2, AANAT, TIMELESS, FBXL3, PER2, NR1D2, RORB, RORA, CSNK1D, PER1, CRY2, FBXL15, FBXW7, DBP, KCNMA1

Column: cancers-17-00575.nxml-Table_3-CLOCK_Genes
Genes (23): BTRC, CRY2, RORA, CSNK1D, NFIL3, DBP, NPAS2, KCNMA1, CRY1, BHLHE40, NR1D2, AANAT, USP2, FBXL3, FBXL15, TIMELESS, CLOCK, BMAL2, BMAL1, RORB, PER1, FBXW7, PER2

Column: cancers-17-00575.nxml-Table_4-CLOCK_Genes
Genes (19): USP2, FBXL3, CRY1, MYCBP2, RORB, PER1, PER2, BTRC, AANAT, TIMELESS, CRY2, NPAS2, NFIL3, RORA, CSNK1D, DBP, BHLHE40, FBXL15, FBXW7
